Paper: PMC11460074
Gene lists read by software from the paper's tables and supplementary files (Rummagene). Names were converted to human gene symbols, whatever the organism studied; row order is not kept.

Column: 12863_2024_Article_1269.nxml-Table_1-PMOP_hub_genes_OP_hub_genes_common
Genes (8): CTNNB1 ESR1 GAPDH HIF1A IL1B IL6 MAPK3 TNF

Column: 12863_2024_Article_1269.nxml-Table_1-PMOP_hub_genes_minus_OP_hub_genes_only_in_PMOP
Genes (8): BGLAP BMP2 IGF1 RUNX2 SOX9 SPP1 TLR4 VEGFA

Column: 12863_2024_Article_1269.nxml-Table_1-OP_hub_genes_minus_PMOP_hub_genes_only_in_OP
Genes (12): ACTB AKT1 ALB EGFR INS JUN MYC PPARG SRC STAT3 TGFB1 TP53

Column: 12863_2024_Article_1269.nxml-Table_2-Gene_symbol; 12863_2024_1269_MOESM1_ESM.xlsx-Sheet5-Unnamed_4
Genes (16): BGLAP BMP2 CTNNB1 ESR1 GAPDH HIF1A IGF1 IL1B IL6 MAPK3 RUNX2 SOX9 SPP1 TLR4 TNF VEGFA

Column: 12863_2024_Article_1269.nxml-Table_3-Gene_symbol; 12863_2024_1269_MOESM1_ESM.xlsx-Sheet2-Unnamed_2; 12863_2024_1269_MOESM1_ESM.xlsx-Sheet2-Unnamed_3; 12863_2024_1269_MOESM1_ESM.xlsx-Sheet2-Unnamed_4; 12863_2024_1269_MOESM1_ESM.xlsx-Sheet2-Unnamed_5; and 8 more
Genes (20): ACTB AKT1 ALB CTNNB1 EGFR ESR1 GAPDH HIF1A IL1B IL6 INS JUN MAPK3 MYC PPARG SRC STAT3 TGFB1 TNF TP53

Column: 12863_2024_1269_MOESM1_ESM.xlsx-C0029458-Unnamed_2
Genes (142): ACP5 ADGRF5 ADIPOQ ADRB1 AR ARHGEF3 ARLN BEST1 BGLAP BMP2 BMP4 BRD2 C3 CACNG1 CALCA CASP3 CAT CCL11 CCL2 CCL4 CCL4L1 CCL4L2 CD14 CD34 CD38 CDX2 CLCF1 CNR2 COL1A1 COL1A2 COL9A1 CPQ CSF1 CTNNB1 CTSK CYP19A1 DHTKD1 DMD EGR3 ELAVL2 ESR1 ESR2 ETS1 EZH2 FBXW7 FGF23 FLNA FNDC1 GAPDH GJA4 GLI2 GNAI2 GPR87 GPX1 HAMP HIF1A HLA-A HLA-B HP IBSP ICAM1 IGF1 IL17A IL17D IL18BP IL1A IL1B IL1RN IL27 IL36A IL6 ITLN1 LGALS8 LGMN LRP5 MAP2K7 MAP9 MAPK3 MT2A MTNR1B NCF1 NEO1 NPPB NPY NRIP1 PIK3CA PIK3CB PIK3CD PIK3CG PLCG2 PPWD1 PRMT1 PTGER4 PTH PTH1R PTHLH PTK2B PTRH1 RAC1 RAC2 RBBP4 RBP4 RDX REL REM1 REN RETN RPS5 RUNX2 SEMA3A SEMA4D SERPINE1 SFRP1 SIRT1 SLIT3 SMAD2 SMAD4 SOD2 SOST SOX5 SOX9 SPP1 SQOR TAC1 TGFB1 TLR4 TMPRSS6 TNF TNFRSF11A TNFRSF11B TNFRSF1A TNFSF11 TRAF6 TRIM63 TSLIG1 TUBA1B UMOD VDR VEGFA VIP VKORC1 WNT3A

Column: 12863_2024_1269_MOESM1_ESM.xlsx-Sheet1-Unnamed_2
Genes (990): ABCB1 ABCC6 ABCC9 ABI1 ABO ACAD8 ACE ACE2 ACHE ACKR3 ACP5 ACR ACTB ACTG1 ADAMTS2 ADCY10 ADCY5 ADCY6 ADIPOQ ADIPOR1 ADM ADRA1A ADRA1D ADRA2B ADRB2 AEBP1 AGBL2 AGER AGPAT2 AGRP AGT AHR AHSA1 AHSG AIMP2 AIP AKAP11 AKR1A1 AKR1B1 AKR1C4 AKR1D1 AKT1 ALB ALDH1A1 ALDH2 ALDH7A1 ALOX12 ALOX15 ALPL ALPP AMD1 AMFR AMH ANGPT1 ANGPTL2 ANGPTL4 ANGPTL7 ANKH ANOS1 ANPEP ANTXR2 ANXA1 ANXA2 APEX1 APLN APOE AR ARCN1 ARHGEF3 ARMC5 ARSA ARTN ASAH1 ASIC2 ASRGL1 ATG5 ATG7 ATIC ATP12A ATP4A ATP6V1G1 ATP6V1H ATP7A ATP7B ATRNL1 ATXN1 B3GALT6 B3GAT3 BACH1 BANF1 BAX BAZ1B BCAR1 BCHE BCL2 BDNF BEST1 BGLAP BGN BHLHE40 BICD2 BMI1 BMP1 BMP15 BMP2 BMP2K BMP3 BMP4 BMP7 BMPR1B BRCA1 BRCC3 BRD2 BRS3 BSCL2 C1QTNF3 C1QTNF4 CA10 CA2 CA8 CALCA CALCR CALM1 CAMKK2 CANT1 CAP1 CASP1 CASP3 CASR CAT CAV1 CAV3 CAVIN1 CBFB CBS CCDC170 CCK CCL11 CCL2 CCL20 CCL27 CCN6 CCR2 CCR5 CCT2 CD38 CD40 CD44 CD80 CDC73 CDH1 CDH23 CDK1 CDK9 CDX2 CEACAM1 CER1 CHAD CHD7 CHST3 CIITA CILK1 CIT CLC CLCF1 CLCN5 CLCN7 CLEC11A CLIP2 CLOCK CLU CNR2 COASY COL11A1 COL1A1 COL1A2 COL4A4 COL7A1 COL9A3 COMMD3-BMI1 COMP COMT CPE CPT1A CRBN CREB1 CRHR1 CRK CRP CRTAP CRX CRY2 CSE1L CSF1 CSF1R CSF2 CSF3 CST3 CST5 CTC1 CTDP1 CTH CTHRC1 CTNNB1 CTNND1 CTSB CTSK CTSZ CX3CL1 CX3CR1 CXCL12 CXCL8 CXCR4 CXCR6 CXXC1 CXXC5 CYB5A CYBB CYP11A1 CYP11B1 CYP17A1 CYP19A1 CYP1A1 CYP1B1 CYP24A1 CYP27A1 CYP27B1 CYP2B6 CYP3A4 DAAM2 DBH DBP DCAF13 DCAF6 DCDC2 DCTN4 DDIT3 DDOST DDR2 DECR1 DEPTOR DGCR2 DICER1 DKC1 DKK1 DLL3 DLX5 DMD DMRT3 DNASE1L3 DNER DNM3 DOCK5 DOK6 DOT1L DPEP1 DPP4 DRAM1 DSPP DUSP14 DUSP6 EDNRA EFEMP2 EGFR EHMT1 EIF2AK3 EIF3K ELAVL2 ELN ENO1 ENPP1 EPHA2 EPHB2 ERCC6 ESR1 ESR2 ESRRA ETFA EXT1 EZH2 F10 F2R FABP3 FABP4 FANCC FASLG FASN FBLN5 FDPS FES FGA FGB FGF13 FGF17 FGF2 FGF21 FGF23 FGF8 FGFR1 FKBP10 FLCN FLII FLT3 FNDC1 FOS FOSB FOXA1 FOXO1 FOXO3 FRZB FSHR FTCDNL1 FTO FYN FZD4 G6PC1 GABPA GALNS GALNT3 GALT GAPDH GATA4 GBP1 GC GCG GDF11 GDF2 GFI1 GGCX GGPS1 GH1 GHR GJA4 GK GLB1 GLO1 GLP1R GLS GNAS GNE GNRH1 GNRHR GOLGA6A GOLM1 GORAB GORASP1 GPAA1 GPATCH1 GPBAR1 GPC6 GPD2 GPER1 GPLD1 GPNMB GPR151 GPR35 GPR39 GPR42 GPR55 GPRC6A GPX1 GRAP2 GREM2 GRN GSN GSR GSTK1 GSTM1 GSTM3 GSTP1 GSTT1 GTF2B GTF2H1 GTF2I GTF2IRD1 H4C1 H4C11 H4C12 H4C13 H4C14 H4C15 H4C2 H4C3 H4C4 H4C5 H4C6 H4C8 H4C9 HAMP HAP1 HBB HBM HDAC1 HDAC3 HDAC4 HDAC5 HFE HGF HIF1A HIRA HIVEP3 HJV HLA-A HLA-B HLA-DQA1 HLA-DQB1 HMGA2 HMGCR HMOX1 HNF1A HNRNPL HP HPGD HPGDS HPRT1 HPSE HS6ST1 HSD11B1 HSD11B2 HSD17B1 HSD17B2 HSD17B4 HSD3B2 HSD3B7 HSP90AA1 HSPB1 HSPB2 HSPB3 HSPD1 HSPG2 ICAM1 ID4 IDH2 IDUA IFIH1 IFIT1 IFIT2 IFITM5 IFNB1 IFNG IFNGR1 IFRD1 IFT122 IFT43 IFT52 IGF1 IGF1R IGF2 IGFBP5 IGSF23 IL10 IL12A IL12RB1 IL15 IL17A IL17B IL17D IL1A IL1B IL1RN IL20 IL27 IL3 IL32 IL33 IL34 IL37 IL6 IL6R IL6ST INPP4B INS INSL3 IRAK3 IREB2 IRF2 IRF5 IRS1 IRS2 ITGA1 ITGAV ITGB1 ITGB2 JAG1 JAK1 JAK2 JUN JUNB JUND KAT2A KAT2B KAT8 KCNH6 KCNJ8 KDM1A KDM4A KDM4B KDM5A KDM6B KDM7A KHDRBS1 KISS1 KISS1R KIT KL KLF10 KREMEN2 LAMA3 LAMB3 LAMC2 LBP LCT LEP LEPR LETM1 LGMN LGR4 LGR6 LIFR LIMK1 LMNA LOX LPAR2 LPAR3 LRP1 LRP4 LRP5 LRP6 LRPPRC LRRK1 LTA LTB4R LTF MAB21L2 MACF1 MAFB MALT1 MAP2K7 MAP3K1 MAP9 MAPK1 MAPK14 MAPK3 MAPK7 MAPK8 MARCHF11 MARK3 MAS1 MBL2 MCF2L MCM6 MECOM MECP2 MEN1 MEPE METTL21C METTL3 MGLL MGME1 MGP MIER1 MITF MLPH MLXIPL MMEL1 MMP1 MMP13 MMP14 MMP17 MMP2 MMP3 MMP9 MOK MRGPRX1 MRGPRX3 MRGPRX4 MRPL49 MSC MST1 MST1R MSTN MT-ATP6 MT1G MTHFR MTNR1B MTOR MUC1 MUC16 MYC MYDGF MYOG NAMPT NAT10 NCF1 NDUFAB1 NDUFAF1 NELFA NELL1 NFATC1 NFE2L2 NFKB1 NFKB2 NFKBIA NGLY1 NHERF1 NHP2 NIPA2 NKRF NLRP3 NNAT NOD2 NOG NOP10 NOS3 NOTCH2 NOX1 NOX4 NPNT NPY NR0B1 NR1I2 NR3C1 NR4A1 NR5A1 NRIP1 NSD1 NSD2 NSMF NTRK1 NTS NUP62 OGN OR2AG1 OSBPL1A OSCAR OSTM1 OXA1L OXCT1 OXER1 P2RX7 P4HB PADI1 PAEP PAH PARK7 PARN PCCA PCCB PCNA PCSK7 PDE11A PDE5A PDE8B PDIA2 PDIK1L PDLIM3 PDLIM4 PERCC1 PEX12 PFN1 PGLS PHF20 PHGDH PIEZO1 PIGT PIK3CA PIK3CB PIK3CD PIK3CG PIP5K1B PIR PKM PKN3 PLEK PLEKHA1 PLEKHO1 PLG PLIN2 PLIN4 PLK3 PLOD1 PLOD2 PLS3 PLXNA2 PLXNA3 PMM2 PNP POF1B POLD1 POLDIP2 POLG POLG2 POMC PON1 POR POSTN POU2AF1 PPARA PPARG PPARGC1A PPBP PRDM2 PRDM5 PRDM6 PRDX3 PRKAA1 PRKAA2 PRKAB1 PRKACA PRKAR1A PRKCD PRL PRLR PRMT1 PROK2 PROKR2 PROP1 PSAT1 PSMA2 PSMA5 PTCH1 PTEN PTGER4 PTH PTH1R PTHLH PTK2B PTMA PTN PTPN11 PTPRF PTRH1 PTX3 PUM1 PYCR1 PYY QPCT RAB31 RAB3GAP1 RAB7B RABGEF1 RAN RAP1A RAPGEF5 RARG RARRES2 RBP4 RCBTB1 RECQL4 RELA REN RETN RFC2 RICTOR RMND1 RNF19A ROR2 RORA RPGR RPL11 RPL29 RPL31 RPLP0 RPS5 RRM2B RSPO1 RSPO3 RSU1 RTEL1 RUNX1T1 RUNX2 RUNX3 RXFP2 S100A12 S100A4 S100P S1PR2 SAA1 SALL1 SALL4 SAMD4A SATB2 SBDS SEC14L2 SELENOP SEM1 SEMA3A SEMA6A SEPTIN4 SERPINA1 SERPINE1 SET SETD2 SETD7 SFRP1 SFRP4 SGMS2 SH3PXD2B SHBG SIGLEC15 SIRT1 SIRT2 SIRT3 SIRT6 SLC11A2 SLC12A1 SLC12A3 SLC22A11 SLC25A19 SLC25A20 SLC25A4 SLC26A2 SLC2A1 SLC34A1 SLC37A4 SLC41A1 SLC51A SLC7A1 SLC7A7 SLCO2A1 SLCO6A1 SLIT3 SLPI SMAD1 SMAD2 SMAD3 SMAD4 SMAD5 SMAD6 SMAD7 SMAD9 SMARCA1 SMPD1 SMS SMUG1 SMURF1 SMURF2 SNCA SNX10 SOAT1 SOD1 SOD2 SOST SOX4 SOX6 SOX9 SP1 SPARC SPI1 SPIB SPP1 SPRY1 SPRY4 SPTBN1 SQOR SQSTM1 SRC SRM SRY SSTR4 ST3GAL4 STARD3 STAT1 STAT3 STING1 STK24 STOM STRA6 SUFU SULT2A1 SVIL SYN2 SYT1 TAC1 TAC3 TACR3 TAT TBC1D8 TBL2 TCF4 TCF7 TCF7L2 TERF2IP TERT TESMIN TET1 TET2 TFRC TGFB1 TGFB3 TGFBR1 TGM2 THSD4 THSD7A THY1 TIMP1 TIMP2 TINF2 TIPE2 TLN1 TLR4 TM7SF2 TMCO1 TMEM135 TMEM165 TMEM64 TNF TNFRSF11A TNFRSF11B TNFRSF1A TNFRSF1B TNFSF11 TNFSF13B TNFSF15 TNPO3 TOB1 TONSL TP53 TPH1 TPI1 TPM4 TRAF3 TRAF4 TRAF6 TRIM16 TRIO TRIP11 TRPS1 TRPV1 TRPV4 TSC22D3 TSPAN5 TTK TTR TUBA1B TUBB3 TUG1 TWIST1 TWNK TXNRD1 U2AF1 UBE2K UBE2Z UGT2B17 USB1 USE1 USP8 VAMP7 VANGL1 VCAM1 VCL VDR VEGFA VKORC1 VPS13B VPS35 VPS53 WDR1 WDR11 WDR19 WDR35 WIF1 WLS WNK1 WNK4 WNT1 WNT16 WNT3A WNT5A WNT5B WRAP53 WRN WT1 WWOX WWP1 WWTR1 XXYLT1 XYLT2 ZBTB20 ZBTB40 ZDHHC13 ZFPM2 ZGLP1 ZMPSTE24 ZNF143 ZNF266 ZNF384 ZNF410 ZNF423 ZNF469

Column: 12863_2024_1269_MOESM1_ESM.xlsx-Sheet2-CytoHubba_-_OP
Genes (20): ACTB AKT1 ALB BCL2 CASP3 CXCL8 GAPDH HIF1A IFNG IL1B IL6 INS JUN MAPK3 MMP9 NFKB1 STAT3 TGFB1 TNF TP53

Column: 12863_2024_1269_MOESM1_ESM.xlsx-Sheet2-Unnamed_1
Genes (20): AGER ANGPT1 CCL11 CCR2 CD80 CX3CL1 EIF2AK3 FASLG FGF13 FGF17 HSPB2 IL1RN IL33 JAG1 MMP1 NLRP3 NOX1 NOX4 TGFB3 TIMP2

Column: 12863_2024_1269_MOESM1_ESM.xlsx-Sheet3-CytoHubba_-_PMOP
Genes (21): BGLAP BMP2 CD34 COL1A1 CTNNB1 ESR1 GAPDH HIF1A IGF1 IL1B IL6 MAPK3 MCC RUNX2 SMAD2 SMAD4 SOX9 SPP1 TGFB1 TNF VEGFA

Column: 12863_2024_1269_MOESM1_ESM.xlsx-Sheet3-Unnamed_1
Genes (20): ACP5 BGLAP CCL4 CCL4L1 CD34 COL1A1 COL1A2 CSF1 CTSK CYP19A1 ETS1 IBSP LRP5 PTH PTH1R SOST TGFB1 TNFRSF11B TNFRSF1A WNT3A

Column: 12863_2024_1269_MOESM1_ESM.xlsx-Sheet3-Unnamed_2; 12863_2024_1269_MOESM1_ESM.xlsx-Sheet3-Unnamed_3; 12863_2024_1269_MOESM1_ESM.xlsx-Sheet3-Unnamed_7
Genes (20): BGLAP BMP2 CASP3 CCL2 CTNNB1 ESR1 GAPDH HIF1A ICAM1 IGF1 IL1B IL6 MAPK3 RUNX2 SOX9 SPP1 TLR4 TNF TNFSF11 VEGFA

Column: 12863_2024_1269_MOESM1_ESM.xlsx-Sheet3-Unnamed_4
Genes (20): BGLAP BMP2 CASP3 CCL2 CTNNB1 ESR1 GAPDH HIF1A IGF1 IL1B IL6 MAPK3 RUNX2 SMAD2 SPP1 TGFB1 TLR4 TNF TNFSF11 VEGFA

Column: 12863_2024_1269_MOESM1_ESM.xlsx-Sheet3-Unnamed_5
Genes (20): AR CAT CTNNB1 ESR1 GAPDH GNAI2 IGF1 IL1A IL1B IL6 MTNR1B PTH REN SMAD4 SPP1 TGFB1 TNF TRAF2 VDR VEGFA

Column: 12863_2024_1269_MOESM1_ESM.xlsx-Sheet3-Unnamed_6
Genes (20): ADRB1 AR CCL11 ESR1 ESR2 GNAI2 IL1A MAPK3 MTNR1B PIK3CA PIK3CB PIK3CD PIK3CG PTGER4 PTH1R RAC1 RAC2 SPP1 TRAF2 VDR

Column: 12863_2024_1269_MOESM1_ESM.xlsx-Sheet3-Unnamed_8
Genes (20): BMP2 CASP3 CCL2 CTNNB1 ESR1 GAPDH HIF1A ICAM1 IGF1 IL1B IL6 MAPK3 RUNX2 SOX9 SPP1 TGFB1 TLR4 TNF TNFSF11 VEGFA

Column: 12863_2024_1269_MOESM1_ESM.xlsx-Sheet3-Unnamed_9
Genes (20): CAT CTNNB1 ESR1 GAPDH GNAI2 ICAM1 IGF1 IL1B IL6 MAPK3 MTNR1B REN RUNX2 SERPINE1 SIRT1 SMAD4 TLR4 TNF TRAF6 VEGFA

Column: 12863_2024_1269_MOESM1_ESM.xlsx-Sheet3-Unnamed_10
Genes (20): CAT CTNNB1 ESR1 GAPDH GNAI2 IGF1 IL1B IL6 MAPK3 REN RUNX2 SERPINE1 SIRT1 SMAD4 SOX9 SPP1 TLR4 TNF TRAF6 VEGFA

Column: 12863_2024_1269_MOESM1_ESM.xlsx-Sheet3-Unnamed_11
Genes (20): ARHGEF3 BRD2 CCL4L1 CD38 CYP19A1 ETS1 GJA4 IBSP IL17D IL18BP IL27 IL36A LGALS8 LGMN MT2A NPPB RBBP4 RDX RPS5 UMOD

Column: 12863_2024_1269_MOESM1_ESM.xlsx-Sheet4-MCODE_cluster_genes_and_Hub_genes_for_OP
Genes (32): ACE AKT1 ALB APOE CCL2 CREB1 CSF1 CSF1R CXCL12 FGF8 FOS HIF1A HSP90AA1 IFNG IGF1 INS JAK2 MAPK1 MMP2 MMP3 MYC NFE2L2 RELA SERPINE1 SIRT1 SMAD2 SPP1 SRC THY1 TIMP1 TIMP2 TLR4

Column: 12863_2024_1269_MOESM1_ESM.xlsx-Sheet4-Unnamed_1
Genes (32): ACTB BCL2 BDNF CASP1 CASP3 CAV1 CCK CD80 CDH1 CXCL8 EGFR FASLG FGF17 FGF2 GAPDH IL10 IL17A ITGB1 KIT LOX MAPK8 MMP1 NFKBIA PLG PPARG PTEN SMAD3 STAT1 TGFB1 TNFRSF1A TNFSF11 TRAF6

Column: 12863_2024_1269_MOESM1_ESM.xlsx-Sheet4-Unnamed_2
Genes (33): AGT CCR2 CD44 CRP CSF2 CSF3 CTNNB1 CXCR4 EIF2AK3 ESR1 EZH2 FOXO1 FOXO3 HGF HMOX1 ICAM1 IFNB1 IL1A IL3 IL6 LEP MAPK14 MAPK3 MMP13 MMP9 MTOR NFKB1 NOS3 PPARA REN STAT3 TP53 VCAM1

Column: 12863_2024_1269_MOESM1_ESM.xlsx-Sheet4-Unnamed_3
Genes (35): ACE2 ANGPT1 AR BMP2 BMP4 BMP7 CCL20 CD38 CD40 CDK1 COL1A1 CX3CL1 FGF13 HMGCR HSPB3 IL15 IL6R IRS1 JAK1 JUN MMP14 NR3C1 POMC PPARGC1A PRKACA PTPN11 S100A4 SLC2A1 SOD2 SP1 TERT TGFB3 TGFBR1 WNT3A WNT5A

Column: 12863_2024_1269_MOESM1_ESM.xlsx-Sheet4-Unnamed_4
Genes (36): ADIPOQ AGER ATG7 BGLAP BRCA1 CCR5 CTSB CX3CR1 CYBB DKK1 ELN ESR2 GCG HDAC1 IGF1R IGF2 IL1B IL33 ITGB2 JAG1 MUC1 NFATC1 NLRP3 NOX4 NTRK1 POSTN RUNX2 SMAD4 SMAD7 SOD1 SOX9 SQSTM1 TFRC TNF TNFSF13B TWIST1

Column: 12863_2024_1269_MOESM1_ESM.xlsx-Sheet5-MCODE_cluster_genes_and_Hub_genes_for_PMOP
Genes (23): ADIPOQ BMP2 BMP4 CCL2 COL1A1 CSF1 CTNNB1 GAPDH HIF1A MAPK3 PTH PTHLH REN RUNX2 SERPINE1 SIRT1 SMAD4 SPP1 TGFB1 TLR4 TNFRSF11B TNFSF11 WNT3A

Column: 12863_2024_1269_MOESM1_ESM.xlsx-Sheet5-Unnamed_1
Genes (23): ACP5 BGLAP CASP3 CAT CD34 COL1A2 CTSK FGF23 IBSP ICAM1 IGF1 IL17A IL1A IL1B IL6 LRP5 SMAD2 SOD2 SOST SOX9 TNF VDR VEGFA

Column: 12863_2024_1269_MOESM1_ESM.xlsx-Sheet5-Unnamed_2
Genes (16): AR CCL11 CCL4 CCL4L1 CYP19A1 ESR1 ESR2 ETS1 EZH2 IL1RN MAP2K7 PIK3CA REL RETN TNFRSF1A TRAF6

Column: 12863_2024_1269_MOESM1_ESM.xlsx-Sheet5-Unnamed_3
Genes (6): FLNA PIK3CB PIK3CD PTK2B RAC1 RAC2

Column: 12863_2024_1269_MOESM1_ESM.xlsx-Sheet14-Results_for_gene_ontology_molecular_function_from_gene_search_in_Enrichr_for_Hubgenes_from_PMOP_associated_genes
Genes (14): BMP2 CTNNB1 ESR1 GAPDH HIF1A IGF1 IL1B IL6 MAPK3 RUNX2 SOX9 TLR4 TNF VEGFA
